Paper: PMC5550424 (part 9 of 14)
Gene lists read by software from the paper's tables and supplementary files (Rummagene). Names were converted to human gene symbols, whatever the organism studied; row order is not kept.

Column: 41467_2017_212_MOESM4_ESM.xlsx-Hematlas-Genesets-Unnamed_410
Caption: to compute the associations of each ncRNA with over 6000 gene sets18 (Supplementary Data **3**)  Supplementary Data 3
Genes (11): DCUN1D3, FEZF2, HDGFL3, MATN3, MTPN, NUDT21, PARM1, POU4F1, RIPK3, SH3GL2, ULBP1

Column: 41467_2017_212_MOESM4_ESM.xlsx-Hematlas-Genesets-Unnamed_411
Caption: to compute the associations of each ncRNA with over 6000 gene sets18 (Supplementary Data **3**)  Supplementary Data 3
Genes (10): BTBD10, CD38, MCTP1, MYO5B, NIPSNAP2, OPRM1, PILRB, POU4F2, SHE, SLC30A2

Column: 41467_2017_212_MOESM4_ESM.xlsx-Hematlas-Genesets-Unnamed_412
Caption: to compute the associations of each ncRNA with over 6000 gene sets18 (Supplementary Data **3**)  Supplementary Data 3
Genes (11): ACVR1B, GATA2, MDFI, POU4F3, PRP4K, SHISA3, SLC9A2, SOX1, TOP1MT, UCN, ZFAND2A

Column: 41467_2017_212_MOESM4_ESM.xlsx-Hematlas-Genesets-Unnamed_413
Caption: to compute the associations of each ncRNA with over 6000 gene sets18 (Supplementary Data **3**)  Supplementary Data 3
Genes (10): ATP6AP1, COL9A2, GRAMD2B, LAMP2, MDK, MESP1, MID1, NEUROD1, PPM1L, SLAIN1

Column: 41467_2017_212_MOESM4_ESM.xlsx-Hematlas-Genesets-Unnamed_414
Caption: to compute the associations of each ncRNA with over 6000 gene sets18 (Supplementary Data **3**)  Supplementary Data 3
Genes (11): ADAMTS18, BTAF1, CAD, COL4A5, F7, LIMK1, MECOM, PPP1R14C, RAB6C, RYR3, SLC16A14

Column: 41467_2017_212_MOESM4_ESM.xlsx-Hematlas-Genesets-Unnamed_415
Caption: to compute the associations of each ncRNA with over 6000 gene sets18 (Supplementary Data **3**)  Supplementary Data 3
Genes (11): ARFIP2, CAMK2N1, KCNK4, LIMCH1, LUM, MEIS1, OTOP2, PGRMC2, PRDM16, SLC16A6, SLC9A2

Column: 41467_2017_212_MOESM4_ESM.xlsx-Hematlas-Genesets-Unnamed_416
Caption: to compute the associations of each ncRNA with over 6000 gene sets18 (Supplementary Data **3**)  Supplementary Data 3
Genes (10): CAAP1, CLEC14A, HOXB7, METRNL, POU3F1, PRDM8, RPL19, SLC16A9, SLC35D3, WNT4

Column: 41467_2017_212_MOESM4_ESM.xlsx-Hematlas-Genesets-Unnamed_417
Caption: to compute the associations of each ncRNA with over 6000 gene sets18 (Supplementary Data **3**)  Supplementary Data 3
Genes (10): CXCL14, ETV3, FAM217B, FBXL8, HHAT, METTL1, NFYA, POU3F2, PRKAG2, SLC6A17

Column: 41467_2017_212_MOESM4_ESM.xlsx-Hematlas-Genesets-Unnamed_418
Caption: to compute the associations of each ncRNA with over 6000 gene sets18 (Supplementary Data **3**)  Supplementary Data 3
Genes (9): DPY19L2, MAB21L2, MFAP3L, OXSR1, PROX1, SLC7A2, SPAG1, TPPP3, ZCCHC14

Column: 41467_2017_212_MOESM4_ESM.xlsx-Hematlas-Genesets-Unnamed_419
Caption: to compute the associations of each ncRNA with over 6000 gene sets18 (Supplementary Data **3**)  Supplementary Data 3
Genes (10): ABTB2, CLDN1, MICAL2, PTGER4, SLC7A3, SOX14, SOX21, SPRED2, TASP1, TRIM28

Column: 41467_2017_212_MOESM4_ESM.xlsx-Hematlas-Genesets-Unnamed_420
Caption: to compute the associations of each ncRNA with over 6000 gene sets18 (Supplementary Data **3**)  Supplementary Data 3
Genes (10): CD69, DNAH3, IL1RAPL2, MLF1, NDUFV2, NPY1R, PTPRT, SLC9A2, SLITRK4, TAP1

Column: 41467_2017_212_MOESM4_ESM.xlsx-Hematlas-Genesets-Unnamed_421
Caption: to compute the associations of each ncRNA with over 6000 gene sets18 (Supplementary Data **3**)  Supplementary Data 3
Genes (10): AFDN, BLID, ENDOD1, HOXD8, POU4F2, PRPF40A, PTPRU, SLCO2A1, SPON2, TLX2

Column: 41467_2017_212_MOESM4_ESM.xlsx-Hematlas-Genesets-Unnamed_422
Caption: to compute the associations of each ncRNA with over 6000 gene sets18 (Supplementary Data **3**)  Supplementary Data 3
Genes (10): BARX1, HOXB3, HPCAL4, IGDCC3, IRAK3, MMP28, PEX19, RPS16, SLC31A2, SLIT3

Column: 41467_2017_212_MOESM4_ESM.xlsx-Hematlas-Genesets-Unnamed_423
Caption: to compute the associations of each ncRNA with over 6000 gene sets18 (Supplementary Data **3**)  Supplementary Data 3
Genes (9): C9orf40, CGB7, CTCF, GJB2, IFI44, MN1, RAB20, SCAF8, SMAD3

Column: 41467_2017_212_MOESM4_ESM.xlsx-Hematlas-Genesets-Unnamed_424
Caption: to compute the associations of each ncRNA with over 6000 gene sets18 (Supplementary Data **3**)  Supplementary Data 3
Genes (9): ADAMTS15, B4GALT6, CBX1, COPZ1, HMX2, POU4F3, RASGRF1, SMOC2, SORCS1

Column: 41467_2017_212_MOESM4_ESM.xlsx-Hematlas-Genesets-Unnamed_425
Caption: to compute the associations of each ncRNA with over 6000 gene sets18 (Supplementary Data **3**)  Supplementary Data 3
Genes (9): CHDH, DNAJC22, DUOXA1, KCNH3, MPP2, RAX, SNCAIP, TEDC2, VEGFC

Column: 41467_2017_212_MOESM4_ESM.xlsx-Hematlas-Genesets-Unnamed_426
Caption: to compute the associations of each ncRNA with over 6000 gene sets18 (Supplementary Data **3**)  Supplementary Data 3
Genes (7): FOXF2, HLA-B, MCMBP, MT1X, PAX5, PTGDR, RELN

Column: 41467_2017_212_MOESM4_ESM.xlsx-Hematlas-Genesets-Unnamed_427
Caption: to compute the associations of each ncRNA with over 6000 gene sets18 (Supplementary Data **3**)  Supplementary Data 3
Genes (7): CSMD3, CUL3, EPB41L4B, FBXO39, MYB, REM1, SLC25A28

Column: 41467_2017_212_MOESM4_ESM.xlsx-Hematlas-Genesets-Unnamed_428
Caption: to compute the associations of each ncRNA with over 6000 gene sets18 (Supplementary Data **3**)  Supplementary Data 3
Genes (7): CDCA5, GTF2B, IL10RA, NPHS2, PTPRU, RGL3, RYR3

Column: 41467_2017_212_MOESM4_ESM.xlsx-Hematlas-Genesets-Unnamed_429
Caption: to compute the associations of each ncRNA with over 6000 gene sets18 (Supplementary Data **3**)  Supplementary Data 3
Genes (9): HMMR, LEF1, MYCL, NTN1, PPM1K, RGS20, SNX10, SPOCK2, TRPC5

Column: 41467_2017_212_MOESM4_ESM.xlsx-Hematlas-Genesets-Unnamed_430
Caption: to compute the associations of each ncRNA with over 6000 gene sets18 (Supplementary Data **3**)  Supplementary Data 3
Genes (9): DPF3, HRK, MYCN, QRFPR, RNF150, SLC25A27, SPAG6, SVBP, TRIM22

Column: 41467_2017_212_MOESM4_ESM.xlsx-Hematlas-Genesets-Unnamed_431
Caption: to compute the associations of each ncRNA with over 6000 gene sets18 (Supplementary Data **3**)  Supplementary Data 3
Genes (9): ADM, CDKN2C, EPHB1, GEMIN6, MYO15A, PTH2, RSRC1, SLC9A9, SPP1

Column: 41467_2017_212_MOESM4_ESM.xlsx-Hematlas-Genesets-Unnamed_432
Caption: to compute the associations of each ncRNA with over 6000 gene sets18 (Supplementary Data **3**)  Supplementary Data 3
Genes (8): APP, BRCA2, DACH1, EPB41L4A, HOXC12, MYO1B, RTN4RL1, TRIM51

Column: 41467_2017_212_MOESM4_ESM.xlsx-Hematlas-Genesets-Unnamed_433
Caption: to compute the associations of each ncRNA with over 6000 gene sets18 (Supplementary Data **3**)  Supplementary Data 3
Genes (9): C5orf34, MSC, MYO1D, PSEN2, RTN4RL2, SLC40A1, SRGAP1, STMN2, WT1

Column: 41467_2017_212_MOESM4_ESM.xlsx-Hematlas-Genesets-Unnamed_434
Caption: to compute the associations of each ncRNA with over 6000 gene sets18 (Supplementary Data **3**)  Supplementary Data 3
Genes (9): ADAMTS6, ADRB3, ARHGEF38, LHX5, NAB2, RYR2, SRRM2, VDR, ZNF165

Column: 41467_2017_212_MOESM4_ESM.xlsx-Hematlas-Genesets-Unnamed_435
Caption: to compute the associations of each ncRNA with over 6000 gene sets18 (Supplementary Data **3**)  Supplementary Data 3
Genes (9): CNTN2, GRIK3, H2AC12, NAT14, NEUROD1, RMI1, SCARF2, SSBP2, ZDHHC21

Column: 41467_2017_212_MOESM4_ESM.xlsx-Hematlas-Genesets-Unnamed_436
Caption: to compute the associations of each ncRNA with over 6000 gene sets18 (Supplementary Data **3**)  Supplementary Data 3
Genes (8): ASPNAT, GABRA4, H4C5, SCN4B, SEMA5B, SHC3, ST6GALNAC3, UBE2C

Column: 41467_2017_212_MOESM4_ESM.xlsx-Hematlas-Genesets-Unnamed_437
Caption: to compute the associations of each ncRNA with over 6000 gene sets18 (Supplementary Data **3**)  Supplementary Data 3
Genes (9): AMOT, DCHS2, KIAA0040, NAV1, OTOP1, PAX3, SEMA6A, SSBP2, ST8SIA2

Column: 41467_2017_212_MOESM4_ESM.xlsx-Hematlas-Genesets-Unnamed_438
Caption: to compute the associations of each ncRNA with over 6000 gene sets18 (Supplementary Data **3**)  Supplementary Data 3
Genes (7): CSNK1E, MFSD1, MGARP, NCAM1, RTL4, SEMA6D, STK32B

Column: 41467_2017_212_MOESM4_ESM.xlsx-Hematlas-Genesets-Unnamed_439
Caption: to compute the associations of each ncRNA with over 6000 gene sets18 (Supplementary Data **3**)  Supplementary Data 3
Genes (9): CMC1, COXFA4L2, FEZF2, GPER1, INHBB, NTN1, SERPINE2, SLIT1, STMN2

Column: 41467_2017_212_MOESM4_ESM.xlsx-Hematlas-Genesets-Unnamed_440
Caption: to compute the associations of each ncRNA with over 6000 gene sets18 (Supplementary Data **3**)  Supplementary Data 3
Genes (9): ALX4, C2CD4A, CEMIP2, CENPW, CHRD, MAPK11, NEFH, SFRP5, STOM

Column: 41467_2017_212_MOESM4_ESM.xlsx-Hematlas-Genesets-Unnamed_441
Caption: to compute the associations of each ncRNA with over 6000 gene sets18 (Supplementary Data **3**)  Supplementary Data 3
Genes (8): COL8A1, FLRT3, KCNC4, NFIC, OMA1, POU3F1, SFXN3, STOX2

Column: 41467_2017_212_MOESM4_ESM.xlsx-Hematlas-Genesets-Unnamed_442
Caption: to compute the associations of each ncRNA with over 6000 gene sets18 (Supplementary Data **3**)  Supplementary Data 3
Genes (9): BTG2, COL4A6, CPEB2, GLIS3, NFIL3, SHC3, STRBP, TMEFF2, UCP1

Column: 41467_2017_212_MOESM4_ESM.xlsx-Hematlas-Genesets-Unnamed_443
Caption: to compute the associations of each ncRNA with over 6000 gene sets18 (Supplementary Data **3**)  Supplementary Data 3
Genes (9): DSCAML1, HHIP, MXD1, NFIX, NKX2-2, PRKG1, SHH, SPAG5, SULF2

Column: 41467_2017_212_MOESM4_ESM.xlsx-Hematlas-Genesets-Unnamed_444
Caption: to compute the associations of each ncRNA with over 6000 gene sets18 (Supplementary Data **3**)  Supplementary Data 3
Genes (8): HOXA3, NECAB1, NHS, OAF, RTN4RL2, SHOX2, SVEP1, UBXN7

Column: 41467_2017_212_MOESM4_ESM.xlsx-Hematlas-Genesets-Unnamed_445
Caption: to compute the associations of each ncRNA with over 6000 gene sets18 (Supplementary Data **3**)  Supplementary Data 3
Genes (9): ADD1, CCN2, MMP2, NEFL, NID2, RBMS3, SIDT1, SYCP1, WNT16

Column: 41467_2017_212_MOESM4_ESM.xlsx-Hematlas-Genesets-Unnamed_446
Caption: to compute the associations of each ncRNA with over 6000 gene sets18 (Supplementary Data **3**)  Supplementary Data 3
Genes (9): BARX2, CENPU, KCNJ3, NIPA1, PNO1, SCNN1G, SEMA6D, SIM1, SYCP2L

Column: 41467_2017_212_MOESM4_ESM.xlsx-Hematlas-Genesets-Unnamed_447
Caption: to compute the associations of each ncRNA with over 6000 gene sets18 (Supplementary Data **3**)  Supplementary Data 3
Genes (9): DNAJB6, GDI1, NKD1, PDZD2, PPM1E, SIX1, SYDE2, TAP1, UNC5C

Column: 41467_2017_212_MOESM4_ESM.xlsx-Hematlas-Genesets-Unnamed_448
Caption: to compute the associations of each ncRNA with over 6000 gene sets18 (Supplementary Data **3**)  Supplementary Data 3
Genes (9): CADM3, EYA4, GDF6, NKPD1, PFKFB4, SGPP2, SIX2, SYK, VSIG10

Column: 41467_2017_212_MOESM4_ESM.xlsx-Hematlas-Genesets-Unnamed_449
Caption: to compute the associations of each ncRNA with over 6000 gene sets18 (Supplementary Data **3**)  Supplementary Data 3
Genes (9): C11orf24, COLGALT2, DOK6, DUOX1, NR2F6, RIMKLA, RPS6KA2, SIX3, SYNE1

Column: 41467_2017_212_MOESM4_ESM.xlsx-Hematlas-Genesets-Unnamed_450
Caption: to compute the associations of each ncRNA with over 6000 gene sets18 (Supplementary Data **3**)  Supplementary Data 3
Genes (8): KLHL35, MCM4, NR3C2, PLP1, RIMBP3B, SAA1, SIX6, SYNE2

Column: 41467_2017_212_MOESM4_ESM.xlsx-Hematlas-Genesets-Unnamed_451
Caption: to compute the associations of each ncRNA with over 6000 gene sets18 (Supplementary Data **3**)  Supplementary Data 3
Genes (9): BHLHE23, CYP39A1, EIF5A2, ERGIC2, NDUFA13, NPTX1, NR4A2, SLC16A2, SYT16

Column: 41467_2017_212_MOESM4_ESM.xlsx-Hematlas-Genesets-Unnamed_452
Caption: to compute the associations of each ncRNA with over 6000 gene sets18 (Supplementary Data **3**)  Supplementary Data 3
Genes (9): C2orf69, DLK1, FOXL1, NRARP, RNF128, SLC23A3, SPSB1, SYTL4, TACSTD2

Column: 41467_2017_212_MOESM4_ESM.xlsx-Hematlas-Genesets-Unnamed_453
Caption: to compute the associations of each ncRNA with over 6000 gene sets18 (Supplementary Data **3**)  Supplementary Data 3
Genes (9): ARL6IP6, BMPR1B, GPR12, GRK5, NTF4, SLC30A3, TBC1D30, TM2D3, TRPC5

Column: 41467_2017_212_MOESM4_ESM.xlsx-Hematlas-Genesets-Unnamed_454
Caption: to compute the associations of each ncRNA with over 6000 gene sets18 (Supplementary Data **3**)  Supplementary Data 3
Genes (8): GDA, HERPUD1, KIF15, NT5C1A, NTN3, SLC32A1, TBX4, TSLP

Column: 41467_2017_212_MOESM4_ESM.xlsx-Hematlas-Genesets-Unnamed_455
Caption: to compute the associations of each ncRNA with over 6000 gene sets18 (Supplementary Data **3**)  Supplementary Data 3
Genes (9): ARL10, KCNC2, NUAK1, RFWD3, SLIT2, SPAG6, TC2N, TSPAN6, USP42

Column: 41467_2017_212_MOESM4_ESM.xlsx-Hematlas-Genesets-Unnamed_456
Caption: to compute the associations of each ncRNA with over 6000 gene sets18 (Supplementary Data **3**)  Supplementary Data 3
Genes (9): ABI2, CDH7, FGFBP1, OLFML2B, PAX6, SCTR, SLITRK3, SRRM2, TCEAL2

Column: 41467_2017_212_MOESM4_ESM.xlsx-Hematlas-Genesets-Unnamed_457
Caption: to compute the associations of each ncRNA with over 6000 gene sets18 (Supplementary Data **3**)  Supplementary Data 3
Genes (9): CELF3, DIPK2A, FBXL8, G0S2, NPNT, NPTX1, OPTC, SLITRK4, TCEAL5

Column: 41467_2017_212_MOESM4_ESM.xlsx-Hematlas-Genesets-Unnamed_458
Caption: to compute the associations of each ncRNA with over 6000 gene sets18 (Supplementary Data **3**)  Supplementary Data 3
Genes (9): ALOXE3, CUEDC1, EFHD2, HOXD13, MYB, OSBP2, SFRP5, SLITRK5, TCF20

Column: 41467_2017_212_MOESM4_ESM.xlsx-Hematlas-Genesets-Unnamed_459
Caption: to compute the associations of each ncRNA with over 6000 gene sets18 (Supplementary Data **3**)  Supplementary Data 3
Genes (8): CEPT1, HPCAL1, NR2F2, NT5C, OTOP1, PABPC1L2A, SMARCA2, TCF7L1

Column: 41467_2017_212_MOESM4_ESM.xlsx-Hematlas-Genesets-Unnamed_460
Caption: to compute the associations of each ncRNA with over 6000 gene sets18 (Supplementary Data **3**)  Supplementary Data 3
Genes (9): ARRDC3, CFAP91, KCND3, KCNQ3, LAMB1, MTMR6, OTUB2, SOX18, TES

Column: 41467_2017_212_MOESM4_ESM.xlsx-Hematlas-Genesets-Unnamed_461
Caption: to compute the associations of each ncRNA with over 6000 gene sets18 (Supplementary Data **3**)  Supplementary Data 3
Genes (9): BNIP3, CCBE1, KCNH1, SOX21, SRCIN1, SYT12, TEX15, TSSK6, WDR5

Column: 41467_2017_212_MOESM4_ESM.xlsx-Hematlas-Genesets-Unnamed_462
Caption: to compute the associations of each ncRNA with over 6000 gene sets18 (Supplementary Data **3**)  Supplementary Data 3
Genes (9): ASPM, JUN, NEUROG1, P2RX5, PAX7, RIMBP3C, SOX3, TFAP2C, TGFBR2

Column: 41467_2017_212_MOESM4_ESM.xlsx-Hematlas-Genesets-Unnamed_463
Caption: to compute the associations of each ncRNA with over 6000 gene sets18 (Supplementary Data **3**)  Supplementary Data 3
Genes (9): LRRC3B, NLRP3, P2RX6, RASGRF1, SLFN11, SLITRK3, SOX7, TFPI2, ZMYM2

Column: 41467_2017_212_MOESM4_ESM.xlsx-Hematlas-Genesets-Unnamed_464
Caption: to compute the associations of each ncRNA with over 6000 gene sets18 (Supplementary Data **3**)  Supplementary Data 3
Genes (9): APOL2, FBXL8, ITGA4, MRPL11, OTOP2, P2RY2, SDC2, SOX9, THBS4

Column: 41467_2017_212_MOESM4_ESM.xlsx-Hematlas-Genesets-Unnamed_465
Caption: to compute the associations of each ncRNA with over 6000 gene sets18 (Supplementary Data **3**)  Supplementary Data 3
Genes (9): BIRC2, DRD5, LMNB1, NAGS, PAPLN, RAB40B, RAX, SPATA3, THRB

Column: 41467_2017_212_MOESM4_ESM.xlsx-Hematlas-Genesets-Unnamed_466
Caption: to compute the associations of each ncRNA with over 6000 gene sets18 (Supplementary Data **3**)  Supplementary Data 3
Genes (9): CDH23, CNTFR, PAPOLA, PARD6B, PPP3CC, SLITRK1, SPON1, TCF21, THY1

Column: 41467_2017_212_MOESM4_ESM.xlsx-Hematlas-Genesets-Unnamed_467
Caption: to compute the associations of each ncRNA with over 6000 gene sets18 (Supplementary Data **3**)  Supplementary Data 3
Genes (8): CBX8, DSC3, EIF2S1, OSGEPL1, PBX3, SHOX2, SRD5A2, TMEFF2

Column: 41467_2017_212_MOESM4_ESM.xlsx-Hematlas-Genesets-Unnamed_468
Caption: to compute the associations of each ncRNA with over 6000 gene sets18 (Supplementary Data **3**)  Supplementary Data 3
Genes (9): CASZ1, CRYBA2, EGR3, KCNIP2, PCBP4, SSTR1, TIGD2, TMEM108, ZMIZ2

Column: 41467_2017_212_MOESM4_ESM.xlsx-Hematlas-Genesets-Unnamed_469
Caption: to compute the associations of each ncRNA with over 6000 gene sets18 (Supplementary Data **3**)  Supplementary Data 3
Genes (8): EPHA5, HPRT1, LAMB3, OLIG2, PCDH19, SSTR4, TMEM132B, VGLL2

Column: 41467_2017_212_MOESM4_ESM.xlsx-Hematlas-Genesets-Unnamed_470
Caption: to compute the associations of each ncRNA with over 6000 gene sets18 (Supplementary Data **3**)  Supplementary Data 3
Genes (9): ARMCX3, ECEL1, HOXA9, LBX1, PAX6, PCDH7, PIGM, ST8SIA2, TMEM47

Column: 41467_2017_212_MOESM4_ESM.xlsx-Hematlas-Genesets-Unnamed_471
Caption: to compute the associations of each ncRNA with over 6000 gene sets18 (Supplementary Data **3**)  Supplementary Data 3
Genes (9): ENTPD4, IER5L, NKX2-3, NT5E, PCDHGC3, ST8SIA3, ST8SIA4, TFAP2E, TLCD4

Column: 41467_2017_212_MOESM4_ESM.xlsx-Hematlas-Genesets-Unnamed_472
Caption: to compute the associations of each ncRNA with over 6000 gene sets18 (Supplementary Data **3**)  Supplementary Data 3
Genes (8): ANXA4, C1QL1, LRRTM1, MESP1, PCGF2, SFRP1, STXBP6, WDR54

Column: 41467_2017_212_MOESM4_ESM.xlsx-Hematlas-Genesets-Unnamed_473
Caption: to compute the associations of each ncRNA with over 6000 gene sets18 (Supplementary Data **3**)  Supplementary Data 3
Genes (9): DLL3, HAND2, HOXD8, MAPT, OPTN, OTOP3, PCOLCE2, SVEP1, TRIM36

Column: 41467_2017_212_MOESM4_ESM.xlsx-Hematlas-Genesets-Unnamed_474
Caption: to compute the associations of each ncRNA with over 6000 gene sets18 (Supplementary Data **3**)  Supplementary Data 3
Genes (8): KCND3, MLPH, P2RX5, PCYOX1L, S1PR1, TACSTD2, TAFA4, TRPA1

Column: 41467_2017_212_MOESM4_ESM.xlsx-Hematlas-Genesets-Unnamed_475
Caption: to compute the associations of each ncRNA with over 6000 gene sets18 (Supplementary Data **3**)  Supplementary Data 3
Genes (9): ASTN1, GOLM2, NKX2-2, PDE1B, TAL1, TFAP2D, TMEFF2, TRPC3, WEE1

Column: 41467_2017_212_MOESM4_ESM.xlsx-Hematlas-Genesets-Unnamed_476
Caption: to compute the associations of each ncRNA with over 6000 gene sets18 (Supplementary Data **3**)  Supplementary Data 3
Genes (9): ANOS1, CNRIP1, PCDH17, PDE2A, SATB2, TBL1Y, TBR1, TMOD2, TRPC6

Column: 41467_2017_212_MOESM4_ESM.xlsx-Hematlas-Genesets-Unnamed_477
Caption: to compute the associations of each ncRNA with over 6000 gene sets18 (Supplementary Data **3**)  Supplementary Data 3
Genes (9): ADAP2, CLEC14A, FZD10, KIAA0513, MRPS18B, PDE8A, TBX15, THOP1, TSPAN13

Column: 41467_2017_212_MOESM4_ESM.xlsx-Hematlas-Genesets-Unnamed_478
Caption: to compute the associations of each ncRNA with over 6000 gene sets18 (Supplementary Data **3**)  Supplementary Data 3
Genes (9): CALCA, DMRT2, KLHDC1, MCM7, NPAS4, PAQR7, PDGFA, TBX18, TSPAN2

Column: 41467_2017_212_MOESM4_ESM.xlsx-Hematlas-Genesets-Unnamed_479
Caption: to compute the associations of each ncRNA with over 6000 gene sets18 (Supplementary Data **3**)  Supplementary Data 3
Genes (9): CRIM1, ESX1, GATA2, GRIN3A, PDGFC, PHLDA2, RORB, TBX2, TTC28

Column: 41467_2017_212_MOESM4_ESM.xlsx-Hematlas-Genesets-Unnamed_480
Caption: to compute the associations of each ncRNA with over 6000 gene sets18 (Supplementary Data **3**)  Supplementary Data 3
Genes (8): HPSE2, PDIA5, RAD18, SHQ1, SLC24A4, TBX20, TUBA4A, VSX2

Column: 41467_2017_212_MOESM4_ESM.xlsx-Hematlas-Genesets-Unnamed_481
Caption: to compute the associations of each ncRNA with over 6000 gene sets18 (Supplementary Data **3**)  Supplementary Data 3
Genes (8): EPB41L4A, NECTIN3, PAPOLG, PERP, PIR, TBX3, TUBB2A, ZFYVE28

Column: 41467_2017_212_MOESM4_ESM.xlsx-Hematlas-Genesets-Unnamed_482
Caption: to compute the associations of each ncRNA with over 6000 gene sets18 (Supplementary Data **3**)  Supplementary Data 3
Genes (9): CDK14, EYA4, LBR, LRATD1, MVP, SLIT1, TBX4, TSPAN6, TUBB2B

Column: 41467_2017_212_MOESM4_ESM.xlsx-Hematlas-Genesets-Unnamed_483
Caption: to compute the associations of each ncRNA with over 6000 gene sets18 (Supplementary Data **3**)  Supplementary Data 3
Genes (8): BCL2L12, COL2A1, ESPN, MOSPD1, PHF21B, PIP5K1B, TBX5, TRHDE

Column: 41467_2017_212_MOESM4_ESM.xlsx-Hematlas-Genesets-Unnamed_484
Caption: to compute the associations of each ncRNA with over 6000 gene sets18 (Supplementary Data **3**)  Supplementary Data 3
Genes (9): EMC9, FOXF1, HOXD1, LARP6, MED31, PHKA1, SHISA6, TCF21, UGT8

Column: 41467_2017_212_MOESM4_ESM.xlsx-Hematlas-Genesets-Unnamed_485
Caption: to compute the associations of each ncRNA with over 6000 gene sets18 (Supplementary Data **3**)  Supplementary Data 3
Genes (8): DUSP8, H2BC12, MAPT, NR2F2, PHLDB1, RPAIN, SLC39A13, USP2

Column: 41467_2017_212_MOESM4_ESM.xlsx-Hematlas-Genesets-Unnamed_486
Caption: to compute the associations of each ncRNA with over 6000 gene sets18 (Supplementary Data **3**)  Supplementary Data 3
Genes (8): FGF5, NSMCE2, PHLPP1, PKNOX2, PLLP, SLC1A4, TMEM88, USP44

Column: 41467_2017_212_MOESM4_ESM.xlsx-Hematlas-Genesets-Unnamed_487
Caption: to compute the associations of each ncRNA with over 6000 gene sets18 (Supplementary Data **3**)  Supplementary Data 3
Genes (8): CMTM2, HPSE2, LHFPL3, PAQR5, PHOSPHO1, SIX1, SMIM8, VLDLR

Column: 41467_2017_212_MOESM4_ESM.xlsx-Hematlas-Genesets-Unnamed_488
Caption: to compute the associations of each ncRNA with over 6000 gene sets18 (Supplementary Data **3**)  Supplementary Data 3
Genes (8): AGPAT3, HMGB1, MAFB, MT1B, OCA2, PLAUR, SLC16A11, VSIG1

Column: 41467_2017_212_MOESM4_ESM.xlsx-Hematlas-Genesets-Unnamed_489
Caption: to compute the associations of each ncRNA with over 6000 gene sets18 (Supplementary Data **3**)  Supplementary Data 3
Genes (8): ADARB2, COL6A1, EDEM2, PLEC, PRAC1, PRELID3B, SHC4, WDR17

Column: 41467_2017_212_MOESM4_ESM.xlsx-Hematlas-Genesets-Unnamed_490
Caption: to compute the associations of each ncRNA with over 6000 gene sets18 (Supplementary Data **3**)  Supplementary Data 3
Genes (9): GALK2, GATA3, MT1H, NFIX, PLK2, SOX1, TDRD6, UCHL3, ZBTB25

Column: 41467_2017_212_MOESM4_ESM.xlsx-Hematlas-Genesets-Unnamed_491
Caption: to compute the associations of each ncRNA with over 6000 gene sets18 (Supplementary Data **3**)  Supplementary Data 3
Genes (9): GSC2, KCNJ6, MT1B, PLVAP, QRFPR, THBD, WDHD1, ZC3HAV1, ZDHHC23

Column: 41467_2017_212_MOESM4_ESM.xlsx-Hematlas-Genesets-Unnamed_492
Caption: to compute the associations of each ncRNA with over 6000 gene sets18 (Supplementary Data **3**)  Supplementary Data 3
Genes (9): COL5A1, HOOK2, PDE8B, PLXNA1, SSTR2, TIAM2, VAX2, VSX1, ZFHX4

Column: 41467_2017_212_MOESM4_ESM.xlsx-Hematlas-Genesets-Unnamed_493
Caption: to compute the associations of each ncRNA with over 6000 gene sets18 (Supplementary Data **3**)  Supplementary Data 3
Genes (9): ADAM12, CD70, MXI1, NKX2-1, PLXNC1, POLD1, SLC6A5, VSX2, ZHX2

Column: 41467_2017_212_MOESM4_ESM.xlsx-Hematlas-Genesets-Unnamed_494
Caption: to compute the associations of each ncRNA with over 6000 gene sets18 (Supplementary Data **3**)  Supplementary Data 3
Genes (9): AQP5, CERK, HMX2, HOXD1, KRT34, PNPLA3, TLX1, ZEB2, ZIC5

Column: 41467_2017_212_MOESM4_ESM.xlsx-Hematlas-Genesets-Unnamed_495
Caption: to compute the associations of each ncRNA with over 6000 gene sets18 (Supplementary Data **3**)  Supplementary Data 3
Genes (8): CA10, COLGALT2, FGD6, PPM1J, PTK2, SIX3, TLX2, ZNF185

Column: 41467_2017_212_MOESM4_ESM.xlsx-Hematlas-Genesets-Unnamed_496
Caption: to compute the associations of each ncRNA with over 6000 gene sets18 (Supplementary Data **3**)  Supplementary Data 3
Genes (9): BBC3, CDK5, GRIK1, HOXA13, HTR2C, PPP1R13L, TLX3, TMEM59L, ZNF488

Column: 41467_2017_212_MOESM4_ESM.xlsx-Hematlas-Genesets-Unnamed_497
Caption: to compute the associations of each ncRNA with over 6000 gene sets18 (Supplementary Data **3**)  Supplementary Data 3
Genes (9): CRYBA2, LARS2, NKX2-8, PPP1R3D, RNF7, RTBDN, SERTM1, TMEFF2, ZNF552

Column: 41467_2017_212_MOESM4_ESM.xlsx-Hematlas-Genesets-Unnamed_498
Caption: to compute the associations of each ncRNA with over 6000 gene sets18 (Supplementary Data **3**)  Supplementary Data 3
Genes (9): CTH, DYNLL2, FOXC1, FOXE3, LAMA3, PPP1R9A, SLC30A3, TNFAIP2, ZNF586

Column: 41467_2017_212_MOESM4_ESM.xlsx-Hematlas-Genesets-Unnamed_499
Caption: to compute the associations of each ncRNA with over 6000 gene sets18 (Supplementary Data **3**)  Supplementary Data 3
Genes (8): BMX, LYRM2, PHOX2A, PRDM16, RRAD, TNXB, ZIC4, ZNF711

Column: 41467_2017_212_MOESM4_ESM.xlsx-Hematlas-Genesets-Unnamed_500
Caption: to compute the associations of each ncRNA with over 6000 gene sets18 (Supplementary Data **3**)  Supplementary Data 3
Genes (9): GRIA2, HOXC11, HPSE2, PRKAG2, SSTR1, TMEM141, TOX, UAP1, ZYG11A

Column: 41467_2017_212_MOESM4_ESM.xlsx-Hematlas-Genesets-Unnamed_501
Caption: to compute the associations of each ncRNA with over 6000 gene sets18 (Supplementary Data **3**)  Supplementary Data 3
Genes (8): ATOH1, CALU, FEV, PRKAR2A, PTBP1, PTGER4, SLCO2A1, TRADD

Column: 41467_2017_212_MOESM4_ESM.xlsx-Hematlas-Genesets-Unnamed_502
Caption: to compute the associations of each ncRNA with over 6000 gene sets18 (Supplementary Data **3**)  Supplementary Data 3
Genes (7): IRF1, PENK, SLC17A6, TRHDE, TRIM4, UNC5C, ZNF711

Column: 41467_2017_212_MOESM4_ESM.xlsx-Hematlas-Genesets-Unnamed_503
Caption: to compute the associations of each ncRNA with over 6000 gene sets18 (Supplementary Data **3**)  Supplementary Data 3
Genes (7): CGGBP1, ESX1, FRMPD4, FUT8, HOXC11, OAF, PRKCE

Column: 41467_2017_212_MOESM4_ESM.xlsx-Hematlas-Genesets-Unnamed_504
Caption: to compute the associations of each ncRNA with over 6000 gene sets18 (Supplementary Data **3**)  Supplementary Data 3
Genes (8): CAB39, COL12A1, ESYT3, ETFA, FOXF1, PRKG1, PRMT1, TRPC5

Column: 41467_2017_212_MOESM4_ESM.xlsx-Hematlas-Genesets-Unnamed_505
Caption: to compute the associations of each ncRNA with over 6000 gene sets18 (Supplementary Data **3**)  Supplementary Data 3
Genes (8): ANXA2R, CCR1, CD8A, FBLN7, NDE1, PROX1, TWIST2, WNT7A

Column: 41467_2017_212_MOESM4_ESM.xlsx-Hematlas-Genesets-Unnamed_506
Caption: to compute the associations of each ncRNA with over 6000 gene sets18 (Supplementary Data **3**)  Supplementary Data 3
Genes (8): CENPV, GBP4, HOXC4, NIN, PRAC1, SHOX, UBE2J1, WNT10A

Column: 41467_2017_212_MOESM4_ESM.xlsx-Hematlas-Genesets-Unnamed_507
Caption: to compute the associations of each ncRNA with over 6000 gene sets18 (Supplementary Data **3**)  Supplementary Data 3
Genes (8): DNAL1, ELMOD1, EYA2, GRIK3, MAPK4, PRTN3, RNF138, UCN

Column: 41467_2017_212_MOESM4_ESM.xlsx-Hematlas-Genesets-Unnamed_508
Caption: to compute the associations of each ncRNA with over 6000 gene sets18 (Supplementary Data **3**)  Supplementary Data 3
Genes (8): CASC3, FOXF2, GFRA2, PLEC, POU4F2, PTGER3, TRIM6, UNC5B

Column: 41467_2017_212_MOESM4_ESM.xlsx-Hematlas-Genesets-Unnamed_509
Caption: to compute the associations of each ncRNA with over 6000 gene sets18 (Supplementary Data **3**)  Supplementary Data 3
Genes (8): COCH, ELAPOR1, FEV, GPM6B, PCLAF, PDK1, PTGS1, UNC5C

Column: 41467_2017_212_MOESM4_ESM.xlsx-Hematlas-Genesets-Unnamed_510
Caption: to compute the associations of each ncRNA with over 6000 gene sets18 (Supplementary Data **3**)  Supplementary Data 3
Genes (8): CAP2, COL24A1, EGR3, MLXIPL, PTPRE, TWF2, UNC5D, ZNF703

Column: 41467_2017_212_MOESM4_ESM.xlsx-Hematlas-Genesets-Unnamed_511
Caption: to compute the associations of each ncRNA with over 6000 gene sets18 (Supplementary Data **3**)  Supplementary Data 3
Genes (8): ANXA2R, DMAC2, ERRFI1, NEUROG2, PTPRK, SLC6A1, UNCX, VSTM4

Column: 41467_2017_212_MOESM4_ESM.xlsx-Hematlas-Genesets-Unnamed_512
Caption: to compute the associations of each ncRNA with over 6000 gene sets18 (Supplementary Data **3**)  Supplementary Data 3
Genes (8): DKK1, HOXB8, KIF3A, NAV2, NECTIN2, PTPRF, TFAP2B, VAX1

Column: 41467_2017_212_MOESM4_ESM.xlsx-Hematlas-Genesets-Unnamed_513
Caption: to compute the associations of each ncRNA with over 6000 gene sets18 (Supplementary Data **3**)  Supplementary Data 3
Genes (8): CBX8, GPC4, HOXB3, LIMD2, NMI, RAB31, SLITRK4, VAX2

Column: 41467_2017_212_MOESM4_ESM.xlsx-Hematlas-Genesets-Unnamed_514
Caption: to compute the associations of each ncRNA with over 6000 gene sets18 (Supplementary Data **3**)  Supplementary Data 3
Genes (8): DENND5A, DGCR6, DSCC1, KCNAB2, MT1H, NPAS2, NT5C1A, VGLL2

Column: 41467_2017_212_MOESM4_ESM.xlsx-Hematlas-Genesets-Unnamed_515
Caption: to compute the associations of each ncRNA with over 6000 gene sets18 (Supplementary Data **3**)  Supplementary Data 3
Genes (8): CRHBP, FOXL2, HSF4, NKX2-8, RAC3, VSX1, ZBED8, ZFYVE26

Column: 41467_2017_212_MOESM4_ESM.xlsx-Hematlas-Genesets-Unnamed_516
Caption: to compute the associations of each ncRNA with over 6000 gene sets18 (Supplementary Data **3**)  Supplementary Data 3
Genes (8): FOXL2, GALNT17, HERPUD2, ITGA4, OSGIN2, PRKCE, RAI14, SLC32A1
